Paper: PMC6778192
Source: Rummagene, which extracts columns of genes from supplementary tables. Genes are given as human symbols even where the study used another organism, and not in the table's order.

Column: 41467_2019_12420_MOESM4_ESM.xlsx-Figure_4a-Unnamed_1; 41467_2019_12420_MOESM4_ESM.xlsx-Figure_4b-Unnamed_1
Caption: Source data are available for Fig. 2, **57**  Source Data
Genes (5): MMP2, MMP3, MMP9, TIMP1, TIMP4

Column: 41467_2019_12420_MOESM4_ESM.xlsx-Figure_4c-Unnamed_1; 41467_2019_12420_MOESM4_ESM.xlsx-Figure_4d-Unnamed_1
Caption: Source data are available for Fig. 2, **57**  Source Data
Genes (13): BDNF, CXCL9, GDNF, HGF, IGFBP2, IL10, IL6, MIF, NTF3, SPP1, THPO, TIMP1, VEGFA

Column: 41467_2019_12420_MOESM4_ESM.xlsx-Supplementary_Figure_4-Unnamed_1
Caption: Source data are available for Fig. 2, **57**  Source Data
Genes (6): IGF2, MAP2, MMP2, MMP9, VEGFA, VIM

Column: 41467_2019_12420_MOESM4_ESM.xlsx-Supplementary_Figure_8-Unnamed_1
Caption: Source data are available for Fig. 2, **57**  Source Data
Genes (46): ANG, BDNF, CCL1, CCL13, CCL17, CCL2, CCL23, CCL5, CCL7, CCL8, CXCL10, CXCL13, CXCL5, CXCL9, EGF, GDNF, HGF, IGFBP1, IGFBP2, IGFBP3, IGFBP4, IL10, IL13, IL15, IL2, IL3, IL4, IL5, IL6, KITLG, LIF, MIF, MMP2, MMP3, MMP9, NTF3, NTF4, OSM, PGF, SPP1, THPO, TIMP1, TIMP4, TNFRSF11B, TNFSF14, VEGFA

Column: 41467_2019_12420_MOESM4_ESM.xlsx-Supplementary_Figure_8-Unnamed_7
Caption: Source data are available for Fig. 2, **57**  Source Data
Genes (43): ANG, BDNF, CCL1, CCL13, CCL17, CCL2, CCL23, CCL5, CCL7, CCL8, CXCL10, CXCL13, CXCL5, CXCL9, EGF, GDNF, HGF, IGFBP1, IGFBP2, IGFBP3, IGFBP4, IL10, IL13, IL15, IL2, IL3, IL4, IL5, IL6, IL7, KITLG, LIF, MIF, NTF3, NTF4, OSM, PGF, SPP1, THPO, TIMP1, TNFRSF11B, TNFSF14, VEGFA
